Gene lists read by software from the paper's tables and supplementary files (Rummagene). Names were converted to human gene symbols, whatever the organism studied; row order is not kept.

Genes (314): AANAT ADAM8 ADCY6 ADH6 AGER AIG1 AKAP8 AKR7A3 ALCAM ALOX5AP ALS2CL AMDHD2 AMOTL2 ANG ANKRD11 ANKS6 ANO9 APOBEC3A ARB2A ARGLU1 ARHGAP30 ARHGEF10L ARL10 ARMC5 ARRDC2 ARSG ASB7 ATG16L2 ATG4B ATMIN ATP5MC2 ATP6V1D AZIN1 BACE2 BCL2L11 BHLHE40 BNIP3 BPNT1 BRD1 C11orf96 CAPN15 CAT CCDC93 CCN1 CCNDBP1 CCNL1 CCNL2 CD209 CD55 CELF6 CEP162 CES1 CFAP97 CHSY1 CKLF CLCF1 CLCN6 CLK1 CNIH1 CNTNAP3B CPEB2 CPQ CPT1B CSRNP1 CTSK CX3CL1 CXCL10 CXCL2 CXCL3 CYP20A1 DDX55 DDX6 DGKD DLG5 DRAM2 DUSP1 DUSP5 E2F3 EDAR EGR2 EIF2AK2 EIF2AK3 EIF4A2 ELL3 EMP1 ENGASE EPSTI1 ERICH1 ESRP2 FADS2 FAM8A1 FBXO41 FLCN FOS FOSB FOXE1 FOXK1 GABPA GADD45B GDF15 GGA1 GIGYF1 GLYCTK GOLGA3 GOLGA8A GOLGA8F GOSR2 GPR17 GSTT2 HCFC2 HCN3 HERC5 HERC6 HES1 HHIP HIRA HNRNPDL IDE IER2 IER3 IFI35 IFI44L IFIT1 IFIT3 IFRD1 IGF2R INSM2 IRF2BP2 ISCA1 ISG15 ITGAE JDP2 JUN JUNB KHNYN KIF3B KLF15 KLHL12 KLHL27 KNSTRN LANCL2 LATS2 LEPROTL1 LITAF LRRC1 LRRC57 LSM8 LUC7L3 MAN2A1 MANSC1 MEP1A MICALL2 MID2 MIDEAS MLLT6 MRPS10 MTAP MTMR6 MUCL1 MXD1 NAAA NBAS NECTIN4 NFKBIA NFKBIZ NFS1 NOTCH4 NR1D1 NUP93 NXF1 OAS3 OASL OLFM1 OR2A7 OSBPL6 PAEP PAIP2B PAN2 PAPOLA PARS2 PASK PCGF3 PCP2 PCYT1A PDCD6IP PER1 PER2 PFDN5 PHIP PIK3CD PIM3 PIR PISD PLA2G4C PNPLA5 POGZ POM121 PPRC1 PRDM1 PRKACB PROM2 PTPN18 PTPRJ PUS1 RAB24 RBM3 RDH14 RELB RGP1 RGR RNF114 RNF141 RNF213 RNF31 RNF6 RPL26 RPL26L1 RPS6KA1 RRAGC RSAD2 RTN3 SAFB2 SAMTOR SAP130 SEC14L3 SECTM1 SETD1B SETD4 SFSWAP SFXN3 SHFL SINHCAF SIX4 SLC16A14 SLC23A1 SLC24A1 SLC25A25 SLC25A28 SLC26A1 SLC26A11 SLC35E3 SLC60A2 SMIM7 SOD2 SOX1 SP100 SPPL3 SRF SRGAP3 SSX2IP ST6GALNAC6 STEEP1 STX16 SUMF1 SUZ12 SZT2 TAF3 TCF7L2 TEPSIN TGFBRAP1 THAP5 TICAM1 TMEM127 TMEM14B TMEM42 TMPRSS9 TNNI2 TRA2B TRAF7 TRIM14 TRIM37 TRIQK TRMT1L TRMU TSPAN18 TSPYL1 TXNRD3 UNC5B USP25 USP31 USP6NL UTP11 VEGFA VMP1 VPS41 WARS2 WDPCP WDR81 WFDC9 WHAMM XAF1 XPNPEP3 XPO1 YME1L1 YRDC YTHDF1 ZBTB24 ZBTB47 ZC3H12A ZCCHC14 ZCCHC2 ZFP36 ZFTA ZNF106 ZNF267 ZNF320 ZNF433 ZNF48 ZNF510 ZNF628 ZNF664 ZNF692 ZNF750 ZZEF1
Column: DataSheet_2.xlsx-STable1-Unnamed_2; DataSheet_2.xlsx-STable6-Unnamed_2
Caption: Click here for additional data file

Genes (535): ABCC6 ABHD12B ABITRAM ADAM8 ADH6 AEBP2 AGPAT4 AIM2 AK7 AKAP12 AKAP14 AKAP17A AKR7A3 ALKAL1 AMOTL2 ANAPC15 ANAPC5 ANKEF1 ANKRD45 ANKRD54 ANXA5 AOC3 AP1S1 AP4M1 APOBEC3A ARHGAP30 ARHGEF10L ARL4D ARMC2 ARMC3 ARRDC2 ASB1 ASCL3 ATF3 ATG16L1 B3GAT3 B9D1 B9D2 BACE2 BASP1 BATF2 BCL11A BCL2L11 BCL6 BICC1 BMERB1 BRCA1 BRD3OS BSCL2 BUD23 C11orf96 C19orf25 C1GALT1 C1orf87 C6orf62 CAMK2G CAPS CAPSL CATSPERD CCDC148 CCDC170 CCDC78 CCNA2 CCNL1 CCP110 CD83 CD99 CDHR3 CDKL1 CEBPD CEP41 CEP97 CES2 CETN2 CFAP144 CFAP161 CFAP206 CFAP251 CFAP263 CFAP299 CFAP43 CFAP47 CFAP52 CFAP61 CFAP91 CFAP95 CHCHD5 CHD2 CHST6 CIART CIB1 CIDEB CIMAP3 CIMIP1 CIMIP2C CLIP2 CLXN CNTRL COL12A1 COL21A1 COPRS CORT CPEB2 CPEB3 CRIP2 CSRNP1 CWH43 CX3CL1 CXCL10 CXCL11 CXCL2 CXCL3 DCTN3 DDB1 DDIT3 DDX60 DDX60L DHX58 DIAPH2 DIO1 DNAAF10 DNAAF11 DNAAF3 DNAAF6 DNAH12 DNAH6 DNAI1 DPEP2 DRC1 DRC10 DRC3 DRC5 DRC7 DRC9 DUSP1 DUSP14 DUSP18 DUSP2 DUSP5 DYDC2 DYNC2I2 DYNLRB2 DYRK3 DZANK1 DZIP3 ECT2L EDAR EFCAB6 EFHB EFHC1 EFHC2 EFR3B EGR2 EIF2AK2 ENDOG ENGASE ENPP3 EPSTI1 ERAL1 ERCC1 ERGIC3 ETV7 FADS2 FAM161A FAM241A FAM47E FAM81A FAM81B FBXO15 FBXO16 FBXO36 FBXW7 FEM1B FHAD1 FLRT2 FOLR3 FOS FOSB FRY GABARAP GADD45B GARIN1B GAS2L2 GEM GET3 GIGYF1 GLUL GMPR GNA14 GPX3 GRWD1 GSTT2 GUCY1A1 H2BC12 H2BC21 HACD4 HAUS7 HCAR3 HCN3 HDHD5 HERC5 HERC6 HES1 HEY1 HHIP HILPDA HIRA HIVEP2 HLA-DPA1 HLA-DPB1 HLA-DQA1 HLA-DRB1 HLA-DRB4 HLA-DRB5 HNRNPDL HNRNPH1 HOATZ HPSE HSH2D HSPA6 HSPH1 ID1 IER2 IER3 IFI16 IFI35 IFI44L IFIH1 IFIT1 IFIT2 IFIT3 IFIT5 IFITM1 IFNL1 IFNL2 IFNL3 IFRD1 IFT172 IFT43 IFT56 IFT80 IL6 IQCH IRF2BP2 IRF7 ISG15 ISG20 JDP2 JHY JUN KANK4 KATNAL1 KATNB1 KCNQ1 KCNRG KCTD12 KHNYN KIF19 KIF3B KIF6 KIT KLF11 KLHDC9 KLHL6 KRT31 LAMP3 LDLRAD1 LDLRAD4 LGALSL LIN7C LMLN LMO2 LOC728392 LPAR3 LPCAT2 LRIG3 LRRC17 LRRC18 LRRC23 LRRC34 LRRC36 LRRC61 LRRC71 LUC7L3 MACROH2A1 MAFF MAK MANSC1 MAP3K14 MAPK3 MDH1B METTL27 MGAT3 MIA MICOS13 MIDEAS MIPEP MISO1 MMP10 MORN5 MRNIP MS4A8 MTMR2 MTSS1 MX2 MXD1 MYCBPAP MYCT1 MYO1B MYO1E MYRFL N4BP3 NABP2 NCOA7 NDE1 NEDD8 NEK11 NEK4 NFKBIA NFKBIE NFKBIZ NICOL1 NLRC5 NPHP1 NR1D1 NSUN7 NUP93 OAS1 OAS2 OAS3 OASL ODAD3 OFD1 OR7E24 ORAI2 OSCP1 OSER1 OXSR1 PACRG PAEP PARS2 PCYT1B PCYT2 PFN4 PGM2L1 PIERCE1 PIH1D2 PIM3 PKIG PLA2G4F PLEKHA5 PLEKHG4 PLP2 PLPPR3 PLTP PMAIP1 PMM1 PNMA1 POC1A POLR2H POLR2I PPIAL4A PPM1K PPOX PPP1R12A PPP1R42 PROSER1 PRXL2C PSENEN PSMC4 PXK RAB40C RABL2A RASSF9 RBKS RELB REV1 RFX3 RGP1 RGR RGS1 RGS22 RIGI RIOK3 RNF114 RNPEP ROPN1L RP9 RPA3 RPL14 RPL31 RPS6KA1 RPS7 RPSA RRAGA RSAD2 RSPH10B RSPH14 RSPH9 RUNX2 RUVBL1 RUVBL2 RYBP SAMD9L SANBR SASH1 SKA1 SLC15A4 SLC19A2 SLC25A25 SLC25A28 SLC38A3 SLC4A8 SLC7A7 SMARCD2 SMCHD1 SMPD3 SNTN SOD2 SOWAHA SP100 SP110 SPACA9 SPAG16 SPAG6 SPATA33 SPATA4 SPATA6 SPATS1 SPEF1 SPG21 SPIRE1 SPMIP6 SPNS2 SPRY1 SPRY2 SRF SS18L1 STAT1 STK32A STK33 STOM STOX1 TAGAP TAOK3 TAP1 TCF7 TEKT1 TEKT2 TENT4A TENT5A TES TFAP2C TICAM1 TIMP4 TJP1 TMC5 TMEM138 TMEM154 TMEM231 TMEM232 TMEM237 TMEM255B TNFSF10 TNFSF13B TOR1B TP53BP1 TPGS2 TRA2B TRIM14 TRMU TSGA10 TSHZ3 TSLIG3A TSPAN19 TTC32 TTLL10 TTLL7 TUBA1A TUBA1C TUBA3D TUBA4A TUBB TUBB3 TUBB4B TUBB6 TUSC3 TXLNG TYROBP UBA1 UBXN10 UBXN11 UCP2 ULK3 ULK4 USP18 USP42 USP6NL UTP11 VMP1 VNN2 VRK3 WDPCP WDR19 WDR38 WDR49 WDR54 WFDC9 WHAMM XAF1 XPNPEP3 XRCC1 YPEL1 YRDC YTHDF1 ZBTB2 ZBTB24 ZC2HC1C ZC3H12A ZC3H4 ZCCHC2 ZFP36 ZFP36L1 ZMYND12 ZNF200 ZNF217 ZNF274 ZNF396 ZNF688 ZNF704 ZNF750 ZNF75A ZNF93 ZNHIT2 ZSWIM6
Column: DataSheet_2.xlsx-STable2-Unnamed_2
Caption: Click here for additional data file

Genes (260): AANAT ADAM8 ADCY6 ADH6 AGER AIG1 AKAP8 AKR7A3 ALCAM ALOX5AP ALS2CL AMOTL2 ANG ANKRD11 ANO9 ARB2A ARHGAP30 ARHGEF10L ARL10 ARMC5 ARRDC2 ARSG ATG16L2 ATG4B ATMIN ATP5MC2 ATP6V1D AZIN1 BACE2 BCL2L11 BHLHE40 BNIP3 BRD1 C11orf96 CAT CCDC93 CCN1 CCNDBP1 CCNL1 CCNL2 CD209 CD55 CELF6 CEP162 CES1 CFAP97 CLCF1 CLCN6 CLK1 CNIH1 CNTNAP3B CPEB2 CPQ CPT1B CSRNP1 CX3CL1 CXCL10 CXCL2 CXCL3 CYP20A1 DDX55 DDX6 DGKD DLG5 DRAM2 DUSP1 DUSP5 E2F3 EDAR EGR2 EIF2AK2 EIF2AK3 EIF4A2 ELL3 EMP1 ENGASE EPSTI1 ESRP2 FADS2 FAM8A1 FLCN FOS FOSB GADD45B GDF15 GGA1 GIGYF1 GLYCTK GOLGA3 GOLGA8A GOLGA8F GOSR2 GPR17 GSTT2 HCFC2 HCN3 HERC5 HERC6 HES1 HHIP HIRA IDE IER2 IER3 IFI35 IFI44L IFIT1 IFIT3 IFRD1 INSM2 ISCA1 ISG15 ITGAE JUN JUNB KHNYN KIF3B KLHL12 KLHL27 KNSTRN LATS2 LEPROTL1 LRRC1 LRRC57 MANSC1 MEP1A MICALL2 MID2 MIDEAS MLLT6 MRPS10 MUCL1 MXD1 NAAA NBAS NECTIN4 NFKBIA NFKBIZ NFS1 NOTCH4 NR1D1 NUP93 NXF1 OAS3 OASL OLFM1 OR2A7 OSBPL6 PAEP PAIP2B PAN2 PAPOLA PARS2 PASK PCP2 PCYT1A PDCD6IP PER1 PER2 PFDN5 PHIP PIM3 PIR PISD PLA2G4C PNPLA5 POGZ POM121 PPRC1 PRDM1 PRKACB PUS1 RAB24 RBM3 RDH14 RELB RGP1 RGR RNF114 RNF141 RNF213 RNF31 RNF6 RPL26L1 RPS6KA1 RSAD2 RTN3 SAFB2 SAP130 SEC14L3 SECTM1 SETD1B SETD4 SFSWAP SFXN3 SHFL SINHCAF SIX4 SLC16A14 SLC25A25 SLC25A28 SLC26A11 SLC35E3 SLC60A2 SMIM7 SOD2 SOX1 SP100 SRGAP3 SSX2IP ST6GALNAC6 STEEP1 STX16 SUMF1 SUZ12 SZT2 TAF3 TEPSIN TGFBRAP1 TICAM1 TMEM14B TMEM42 TRA2B TRIM14 TRIM37 TRIQK TRMT1L TRMU TSPAN18 TXNRD3 USP25 USP6NL UTP11 VEGFA VMP1 VPS41 WARS2 WDPCP WFDC9 WHAMM XAF1 XPNPEP3 XPO1 YRDC YTHDF1 ZBTB24 ZBTB47 ZC3H12A ZCCHC14 ZCCHC2 ZFP36 ZFTA ZNF106 ZNF267 ZNF433 ZNF510 ZNF628 ZNF664 ZNF692 ZZEF1
Column: DataSheet_2.xlsx-STable4-Unnamed_2
Caption: Click here for additional data file

Genes (52): AIG1 ALCAM AMOTL2 ARB2A ARHGAP30 ARHGEF10L ARSG BHLHE40 CCNDBP1 CCNL1 CLK1 CX3CL1 CXCL10 E2F3 EIF2AK2 EIF2AK3 GADD45B GOLGA3 HCFC2 HERC6 IFI35 IFIT1 IFIT3 ISG15 MRPS10 NECTIN4 OAS3 PHIP PLA2G4C POGZ PPRC1 PROM2 RBM3 RDH14 RNF114 RNF213 RNF31 RSAD2 RTN3 SAP130 SIX4 SLC23A1 SLC35E3 SP100 TMEM42 TRAF7 VMP1 WARS2 XAF1 XPO1 YRDC ZCCHC2
Column: DataSheet_2.xlsx-STable5-Unnamed_2
Caption: Click here for additional data file

Genes (192): ADAM8 AIG1 ALCAM ALOX5AP AMDHD2 AMOTL2 ANG ANO9 ARHGAP30 ARHGEF10L ARL10 ARMC5 ARRDC2 ARSG ATG4B ATP5MC2 ATP6V1D AZIN1 BACE2 BCL2L11 BHLHE40 BNIP3 BPNT1 CAT CCDC93 CCNDBP1 CCNL1 CCNL2 CD55 CELF6 CES1 CHSY1 CKLF CLCN6 CLK1 CNIH1 CSRNP1 CTSK CXCL10 CXCL2 CXCL3 CYP20A1 DDX55 DDX6 DUSP1 EDAR EGR2 EIF2AK2 EIF2AK3 EIF4A2 ELL3 EMP1 EPSTI1 FADS2 FBXO41 FLCN FOXK1 GABPA GADD45B GDF15 GGA1 GLYCTK GOLGA3 GOSR2 GSTT2 HCFC2 HCN3 HERC5 HERC6 HES1 HHIP HNRNPDL IDE IER2 IER3 IFI35 IFIT1 IFIT3 IFRD1 IGF2R INSM2 IRF2BP2 ISCA1 ISG15 ITGAE JDP2 JUN JUNB KIF3B KLF15 KLHL12 KLHL27 LANCL2 LATS2 LEPROTL1 LITAF LRRC57 LSM8 MAN2A1 MANSC1 MICALL2 MRPS10 MTAP MTMR6 MXD1 NAAA NECTIN4 NFKBIA NFKBIZ NFS1 NOTCH4 NR1D1 NUP93 OAS3 OLFM1 OSBPL6 PAN2 PAPOLA PASK PDCD6IP PER1 PER2 PFDN5 PHIP PIK3CD PIM3 PIR PLA2G4C PNPLA5 POM121 PPRC1 PRDM1 PRKACB PTPN18 PTPRJ PUS1 RBM3 RELB RNF114 RNF141 RNF213 RNF31 RNF6 RPS6KA1 RRAGC RSAD2 SAFB2 SEC14L3 SECTM1 SETD4 SFXN3 SIX4 SLC23A1 SLC25A25 SLC25A28 SLC35E3 SOD2 SP100 SRF SRGAP3 SSX2IP ST6GALNAC6 STX16 SUMF1 SUZ12 TICAM1 TMEM127 TMEM42 TNNI2 TRIM14 TRIM37 TSPYL1 TXNRD3 USP25 USP31 USP6NL VEGFA VPS41 WARS2 WDPCP WHAMM XAF1 XPO1 YME1L1 YRDC YTHDF1 ZBTB24 ZC3H12A ZCCHC14 ZCCHC2 ZFP36 ZZEF1
Column: DataSheet_2.xlsx-STable7-Unnamed_2
Caption: Click here for additional data file

Genes (97): ADAM8 AKR7A3 ALCAM ANG ARL10 ATP5MC2 AZIN1 BACE2 BNIP3 BPNT1 C11orf96 CCN1 CCNDBP1 CFAP97 CKLF CLCF1 CNIH1 CPEB2 CSRNP1 CX3CL1 CXCL10 CXCL3 CYP20A1 DDX6 DRAM2 EGR2 EIF2AK3 EPSTI1 FAM8A1 FOS FOSB GABPA GIGYF1 GPR17 HCN3 HERC5 HERC6 IFI35 IFI44L IFIT1 IFIT3 INSM2 ISG15 ITGAE JUN KHNYN KIF3B KLHL27 LANCL2 MTAP MTMR6 MXD1 NBAS NXF1 OAS3 OASL PAIP2B PAPOLA PCYT1A PDCD6IP PER1 PFDN5 PLA2G4C PRKACB RDH14 RELB RNF141 RPL26L1 RRAGC RSAD2 RTN3 SECTM1 SFSWAP SFXN3 SHFL SINHCAF SLC25A28 SSX2IP STX16 SUMF1 TICAM1 TMEM14B TMEM42 TRAF7 TRIQK TRMT1L TSPAN18 TXNRD3 VPS41 WARS2 WFDC9 XAF1 XPO1 ZC3H12A ZFP36 ZNF106 ZNF664
Column: DataSheet_2.xlsx-STable8-Unnamed_2
Caption: Click here for additional data file

Genes (277): ADAM8 ADCY6 ADH6 AGER AIG1 AKAP8 AKR7A3 ALCAM ALS2CL AMDHD2 AMOTL2 ANKRD11 ANO9 APOBEC3A ARB2A ARGLU1 ARHGAP30 ARHGEF10L ARMC5 ARRDC2 ARSG ASB7 ATG16L2 ATG4B ATMIN ATP6V1D AZIN1 BACE2 BCL2L11 BHLHE40 BNIP3 BRD1 C11orf96 CAPN15 CCN1 CCNDBP1 CCNL1 CCNL2 CD209 CD55 CELF6 CEP162 CES1 CFAP97 CHSY1 CKLF CLCF1 CLCN6 CLK1 CNIH1 CNTNAP3B CPEB2 CPQ CPT1B CSRNP1 CTSK CX3CL1 CXCL10 CXCL2 CXCL3 CYP20A1 DDX55 DDX6 DGKD DRAM2 DUSP1 DUSP5 E2F3 EDAR EGR2 EIF2AK2 EIF2AK3 EIF4A2 ELL3 EMP1 ENGASE EPSTI1 ERICH1 ESRP2 FADS2 FAM8A1 FBXO41 FLCN FOS FOSB FOXK1 GABPA GADD45B GDF15 GGA1 GIGYF1 GOLGA3 GOLGA8A GOLGA8F GSTT2 HCFC2 HCN3 HERC5 HERC6 HES1 HHIP HIRA HNRNPDL IDE IER2 IER3 IFI35 IFI44L IFIT1 IFIT3 IFRD1 INSM2 IRF2BP2 ISCA1 ISG15 ITGAE JDP2 JUN JUNB KHNYN KIF3B KLF15 KLHL12 KLHL27 KNSTRN LANCL2 LEPROTL1 LRRC1 LRRC57 LSM8 LUC7L3 MAN2A1 MANSC1 MEP1A MICALL2 MID2 MIDEAS MLLT6 MRPS10 MTAP MTMR6 MUCL1 MXD1 NAAA NBAS NECTIN4 NFKBIA NFKBIZ NFS1 NOTCH4 NR1D1 NUP93 NXF1 OAS3 OASL OR2A7 OSBPL6 PAEP PAIP2B PAN2 PAPOLA PASK PCGF3 PCP2 PCYT1A PDCD6IP PER2 PFDN5 PHIP PIK3CD PIM3 PIR PISD PLA2G4C POGZ POM121 PPRC1 PRDM1 PRKACB PROM2 PTPN18 PTPRJ RAB24 RBM3 RDH14 RELB RGP1 RGR RNF114 RNF141 RNF213 RNF31 RNF6 RPL26L1 RPS6KA1 RSAD2 RTN3 SAFB2 SAMTOR SEC14L3 SECTM1 SETD1B SETD4 SFSWAP SFXN3 SHFL SINHCAF SIX4 SLC16A14 SLC23A1 SLC24A1 SLC25A25 SLC25A28 SLC26A1 SLC26A11 SLC35E3 SLC60A2 SMIM7 SOD2 SP100 SPPL3 SRF SSX2IP ST6GALNAC6 STEEP1 STX16 SUMF1 SUZ12 SZT2 TAF3 TCF7L2 TEPSIN TICAM1 TMEM127 TMEM14B TMEM42 TMPRSS9 TNNI2 TRA2B TRIM14 TRIM37 TRIQK TRMT1L TSPAN18 UNC5B USP25 USP6NL UTP11 VEGFA VMP1 VPS41 WARS2 WDPCP WDR81 WFDC9 WHAMM XAF1 XPNPEP3 XPO1 YRDC YTHDF1 ZBTB24 ZBTB47 ZC3H12A ZCCHC14 ZCCHC2 ZFP36 ZFTA ZNF106 ZNF267 ZNF433 ZNF48 ZNF510 ZNF628 ZNF664 ZNF692 ZNF750
Column: DataSheet_2.xlsx-STable9-Unnamed_2
Caption: Click here for additional data file

Genes (69): ADAM8 AKAP8 ANG ARGLU1 ARHGAP30 ARL10 ATP5MC2 ATP6V1D BCL2L11 BHLHE40 BPNT1 BRD1 CCNL2 CKLF CX3CL1 CXCL10 CXCL2 CXCL3 DDX6 EIF2AK2 EIF2AK3 FADS2 FOXE1 GOLGA3 HERC6 HHIP IER3 IFI35 IFIT1 IFIT3 ISG15 MANSC1 MEP1A MICALL2 MTMR6 NBAS NOTCH4 OAS3 OSBPL6 PFDN5 PISD PLA2G4C PPRC1 PROM2 PTPN18 PUS1 RBM3 RELB RNF114 RNF213 RNF31 RSAD2 SAP130 SINHCAF SLC16A14 SLC26A1 SP100 SPPL3 SRGAP3 SSX2IP STX16 SZT2 TRIM14 USP6NL WHAMM XAF1 XPNPEP3 XPO1 ZC3H12A
Column: DataSheet_2.xlsx-STable10-Unnamed_2
Caption: Click here for additional data file

Genes (297): ADAM8 ADCY6 ADH6 AGER AIG1 AKAP8 AKR7A3 ALCAM ALOX5AP ALS2CL AMDHD2 AMOTL2 ANG ANO9 APOBEC3A ARB2A ARGLU1 ARHGAP30 ARHGEF10L ARL10 ARMC5 ARRDC2 ARSG ASB7 ATG16L2 ATMIN ATP5MC2 ATP6V1D AZIN1 BACE2 BCL2L11 BHLHE40 BNIP3 BPNT1 BRD1 C11orf96 CAPN15 CAT CCDC93 CCN1 CCNDBP1 CCNL1 CCNL2 CD55 CELF6 CEP162 CES1 CFAP97 CHSY1 CKLF CLCF1 CLCN6 CNIH1 CNTNAP3B CPEB2 CPQ CPT1B CSRNP1 CX3CL1 CXCL10 CXCL2 CXCL3 CYP20A1 DDX55 DDX6 DGKD DLG5 DRAM2 DUSP1 DUSP5 E2F3 EDAR EGR2 EIF2AK2 EIF2AK3 EIF4A2 ELL3 EMP1 ENGASE EPSTI1 ESRP2 FADS2 FAM8A1 FBXO41 FLCN FOS FOSB FOXE1 FOXK1 GABPA GADD45B GDF15 GGA1 GIGYF1 GLYCTK GOLGA3 GOLGA8A GOLGA8F GPR17 GSTT2 HCFC2 HCN3 HERC5 HERC6 HES1 HHIP HIRA HNRNPDL IDE IER2 IER3 IFI35 IFI44L IFIT1 IFIT3 IFRD1 IGF2R INSM2 IRF2BP2 ISCA1 ISG15 ITGAE JDP2 JUN JUNB KHNYN KIF3B KLF15 KLHL12 KLHL27 KNSTRN LATS2 LEPROTL1 LITAF LRRC1 LRRC57 LSM8 LUC7L3 MAN2A1 MANSC1 MEP1A MICALL2 MID2 MIDEAS MLLT6 MRPS10 MTAP MTMR6 MUCL1 MXD1 NAAA NBAS NECTIN4 NFKBIA NFKBIZ NFS1 NOTCH4 NR1D1 NUP93 NXF1 OAS3 OASL OLFM1 OR2A7 OSBPL6 PAEP PAIP2B PAN2 PAPOLA PASK PCGF3 PCP2 PCYT1A PDCD6IP PER1 PER2 PFDN5 PHIP PIK3CD PIM3 PIR PISD PLA2G4C PNPLA5 POGZ POM121 PPRC1 PRDM1 PRKACB PROM2 PTPN18 PTPRJ PUS1 RAB24 RBM3 RDH14 RELB RGP1 RGR RNF114 RNF141 RNF213 RNF31 RNF6 RPL26 RPL26L1 RPS6KA1 RRAGC RSAD2 RTN3 SAFB2 SAMTOR SAP130 SEC14L3 SECTM1 SETD1B SETD4 SFSWAP SFXN3 SHFL SINHCAF SIX4 SLC16A14 SLC23A1 SLC24A1 SLC25A25 SLC25A28 SLC26A1 SLC26A11 SLC35E3 SLC60A2 SMIM7 SOD2 SOX1 SP100 SPPL3 SRF SRGAP3 SSX2IP ST6GALNAC6 STEEP1 STX16 SUMF1 SUZ12 SZT2 TAF3 TCF7L2 TEPSIN TGFBRAP1 TICAM1 TMEM127 TMEM14B TMEM42 TMPRSS9 TNNI2 TRA2B TRIM14 TRIM37 TRIQK TRMT1L TRMU TSPAN18 UNC5B USP25 USP31 USP6NL UTP11 VEGFA VMP1 VPS41 WARS2 WDPCP WDR81 WFDC9 WHAMM XAF1 XPNPEP3 XPO1 YME1L1 YRDC YTHDF1 ZBTB24 ZBTB47 ZC3H12A ZCCHC14 ZCCHC2 ZFP36 ZFTA ZNF267 ZNF320 ZNF433 ZNF48 ZNF628 ZNF664 ZNF692 ZNF750 ZZEF1
Column: DataSheet_2.xlsx-STable11-Unnamed_2
Caption: Click here for additional data file

Genes (101): ADAM8 AIG1 ALCAM ANG ARHGAP30 ARRDC2 ARSG ATP5MC2 BACE2 BPNT1 CAT CCNDBP1 CCNL1 CELF6 CLCN6 CNIH1 CSRNP1 CTSK CXCL10 CXCL2 CXCL3 CYP20A1 DDX6 DUSP1 EDAR EGR2 EIF2AK2 EIF4A2 ELL3 EPSTI1 FOXK1 GABPA GADD45B GDF15 HERC6 HNRNPDL IFI35 IFIT1 IFIT3 IFRD1 ISG15 ITGAE JDP2 JUN JUNB LITAF MTAP MTMR6 MXD1 NAAA NECTIN4 NFKBIA NFKBIZ NUP93 OAS3 OSBPL6 PDCD6IP PER1 PER2 PFDN5 PIM3 PIR PLA2G4C PNPLA5 POM121 PTPRJ PUS1 RELB RNF114 RNF141 RNF213 RNF31 RSAD2 SEC14L3 SFXN3 SLC23A1 SLC25A25 SLC25A28 SLC35E3 SP100 ST6GALNAC6 SUMF1 TICAM1 TMEM127 TMEM42 TRIM14 TRIM37 TXNRD3 USP25 USP31 WARS2 WDPCP WHAMM XAF1 YME1L1 YRDC YTHDF1 ZBTB24 ZC3H12A ZCCHC2 ZFP36
Column: DataSheet_2.xlsx-STable12-Unnamed_2
Caption: Click here for additional data file

Genes (137): AIG1 AKR7A3 ALCAM ALOX5AP AMOTL2 ANG ANKRD11 ARB2A ARL10 ATP6V1D BACE2 BCL2L11 BNIP3 C11orf96 CAT CCNDBP1 CCNL1 CD55 CPEB2 CSRNP1 CX3CL1 CXCL10 CXCL2 CXCL3 CYP20A1 DDX55 DDX6 DRAM2 DUSP1 DUSP5 EDAR EGR2 EIF2AK2 EIF4A2 ELL3 EPSTI1 FADS2 FAM8A1 FOS FOSB GADD45B GDF15 GIGYF1 GLYCTK GPR17 HERC5 HERC6 HES1 HHIP HIRA IDE IER2 IFI35 IFI44L IFIT1 IFIT3 IFRD1 INSM2 ISCA1 ISG15 ITGAE JDP2 JUN KHNYN KIF3B KLHL27 LANCL2 MUCL1 MXD1 NAAA NBAS NFKBIA NFKBIZ NR1D1 NUP93 OAS3 OASL PAEP PAIP2B PASK PCYT1A PDCD6IP PFDN5 PHIP PIK3CD PIM3 PIR PISD PLA2G4C PNPLA5 PRKACB RELB RGR RNF114 RNF141 RNF213 RNF31 RPL26L1 RPS6KA1 RSAD2 SAP130 SECTM1 SFSWAP SFXN3 SHFL SLC16A14 SLC25A25 SLC25A28 SLC35E3 SLC60A2 SOD2 SP100 ST6GALNAC6 STX16 SUMF1 TICAM1 TMEM14B TRA2B TRIM14 TRIQK TRMU TSPAN18 UNC5B USP25 VPS41 WARS2 WDPCP WFDC9 WHAMM XAF1 XPNPEP3 XPO1 YRDC YTHDF1 ZC3H12A ZCCHC2 ZNF433
Column: DataSheet_2.xlsx-STable13-Unnamed_2
Caption: Click here for additional data file

Genes (104): ADAM8 ALCAM ALOX5AP AMDHD2 ANG ANO9 ARHGAP30 ARL10 ARRDC2 ARSG ATP5MC2 BACE2 BNIP3 CAT CCNDBP1 CCNL1 CELF6 CLCN6 CLK1 CNIH1 CSRNP1 CTSK CXCL10 CXCL2 CXCL3 DDX6 EDAR EGR2 EIF2AK2 EIF4A2 ELL3 EPSTI1 FOXK1 GABPA GADD45B GDF15 GOLGA3 HERC6 IDE IFI35 IFIT1 IFIT3 IFRD1 ISG15 ITGAE JUNB KLHL12 LATS2 LITAF MTAP MTMR6 MXD1 NAAA NECTIN4 NFKBIA NFKBIZ NOTCH4 NUP93 OAS3 OSBPL6 PDCD6IP PFDN5 PIM3 PIR PLA2G4C PPRC1 PRKACB PTPRJ PUS1 RBM3 RELB RNF114 RNF213 RNF31 RPS6KA1 RSAD2 SEC14L3 SIX4 SLC23A1 SLC25A25 SLC35E3 SOD2 SP100 ST6GALNAC6 TICAM1 TMEM127 TMEM42 TRAF7 TRIM14 TRIM37 TXNRD3 USP25 USP31 VPS41 WARS2 WHAMM XAF1 XPO1 YME1L1 YRDC YTHDF1 ZC3H12A ZCCHC2 ZFP36
Column: DataSheet_2.xlsx-STable14-Unnamed_2
Caption: Click here for additional data file

Genes (115): AKR7A3 ANG ANKRD11 ARB2A ATMIN ATP6V1D AZIN1 BCL2L11 BNIP3 CAT CCNDBP1 CD55 CELF6 CLK1 CNIH1 CPQ CSRNP1 CXCL10 CXCL2 CXCL3 CYP20A1 DDX55 DDX6 DRAM2 DUSP1 EIF2AK2 EIF4A2 ELL3 ENGASE EPSTI1 FAM8A1 FBXO41 GADD45B GDF15 GGA1 GIGYF1 GOLGA8A GOLGA8F HERC5 HERC6 HIRA IDE IFI35 IFI44L IFIT1 IFIT3 ISCA1 ISG15 ITGAE JDP2 JUNB KIF3B KLF15 KNSTRN LRRC57 MEP1A MID2 MLLT6 MUCL1 NAAA NBAS NECTIN4 NFS1 OAS3 OASL OR2A7 PAIP2B PAN2 PASK PCYT1A PDCD6IP PFDN5 PHIP PIR PISD PRKACB RNF213 RNF31 RPL26L1 RPS6KA1 RSAD2 SAFB2 SECTM1 SETD4 SFSWAP SFXN3 SHFL SLC25A25 SLC25A28 SLC35E3 SLC60A2 SMIM7 SP100 STEEP1 STX16 SUMF1 SUZ12 SZT2 TAF3 TMEM14B TRA2B TRIM14 TRIQK TSPAN18 UNC5B VEGFA VPS41 WARS2 WDPCP WHAMM XAF1 XPNPEP3 ZCCHC14 ZCCHC2 ZZEF1
Column: DataSheet_2.xlsx-STable15-Unnamed_2
Caption: Click here for additional data file

Genes (179): AANAT ADAM8 ADH6 AKR7A3 ALCAM AMOTL2 ANG APOBEC3A ARB2A ARHGAP30 ARMC5 ARRDC2 ARSG ASB7 ATG4B ATP5MC2 ATP6V1D AZIN1 BCL2L11 BHLHE40 BNIP3 C11orf96 CAT CCN1 CCNDBP1 CCNL1 CD55 CEP162 CES1 CFAP97 CHSY1 CKLF CLCF1 CLK1 CPEB2 CPQ CPT1B CSRNP1 CX3CL1 CXCL10 CXCL2 CXCL3 CYP20A1 DDX6 DRAM2 DUSP1 DUSP5 EGR2 EIF2AK2 EIF2AK3 EIF4A2 ELL3 EMP1 EPSTI1 FOS FOSB GABPA GADD45B GDF15 GIGYF1 GPR17 HCFC2 HERC5 HERC6 HES1 HIRA IDE IER2 IER3 IFI35 IFI44L IFIT1 IFIT3 IGF2R ISCA1 ISG15 ITGAE JDP2 JUN JUNB KIF3B KLHL12 KNSTRN LANCL2 LATS2 LEPROTL1 MEP1A MID2 MIDEAS MUCL1 MXD1 NAAA NBAS NECTIN4 NFKBIA NFKBIZ NOTCH4 NR1D1 OAS3 OASL OR2A7 PAIP2B PAPOLA PASK PDCD6IP PER2 PFDN5 PHIP PIK3CD PIM3 PIR PISD PLA2G4C PPRC1 PRDM1 PRKACB RAB24 RBM3 RDH14 RELB RGP1 RNF114 RNF213 RNF31 RPL26L1 RPS6KA1 RRAGC RSAD2 RTN3 SAP130 SEC14L3 SECTM1 SETD1B SFXN3 SINHCAF SIX4 SLC23A1 SLC24A1 SLC25A25 SLC25A28 SLC26A1 SLC35E3 SMIM7 SOD2 SOX1 SP100 SSX2IP ST6GALNAC6 STEEP1 STX16 THAP5 TICAM1 TMEM14B TMEM42 TMPRSS9 TRA2B TRIM14 TRIM37 TRIQK TSPAN18 TXNRD3 USP25 USP6NL VEGFA VPS41 WARS2 WDPCP WHAMM XAF1 XPNPEP3 YRDC ZC3H12A ZCCHC14 ZCCHC2 ZFP36 ZNF510 ZNF628 ZNF664 ZNF750
Column: DataSheet_2.xlsx-STable16-Unnamed_2
Caption: Click here for additional data file

Genes (119): ADAM8 AIG1 ALCAM AMDHD2 ANG ANO9 ARB2A ARHGAP30 ARHGEF10L ARL10 ARRDC2 ARSG ATP5MC2 BACE2 BNIP3 BPNT1 CAT CCNDBP1 CCNL1 CES1 CLK1 CNIH1 CSRNP1 CTSK CXCL10 CXCL2 CXCL3 CYP20A1 DDX6 EGR2 EIF2AK2 EIF4A2 ELL3 EMP1 EPSTI1 FOS GABPA GADD45B GDF15 GOLGA3 HERC5 HNRNPDL IDE IER3 IFI35 IFIT1 IFIT3 IFRD1 ISCA1 ISG15 ITGAE JUNB LITAF LRRC57 MTAP MTMR6 MXD1 NAAA NECTIN4 NFKBIA NFKBIZ NOTCH4 OAS3 OLFM1 OSBPL6 PAIP2B PCYT1A PER1 PFDN5 PIK3CD PIR POM121 PPRC1 PRKACB PUS1 RBM3 RDH14 RELB RNF114 RNF141 RNF213 RNF31 RPL26L1 RPS6KA1 RSAD2 RTN3 SEC14L3 SETD4 SFXN3 SIX4 SLC23A1 SLC25A25 SLC25A28 SLC35E3 SOD2 SOX1 SP100 SRF SSX2IP ST6GALNAC6 STX16 SUMF1 TMEM42 TMPRSS9 TRA2B TRAF7 TRIM14 TRIM37 TXNRD3 USP25 VPS41 WHAMM XAF1 XPNPEP3 YME1L1 YRDC ZC3H12A ZCCHC2 ZFP36
Column: DataSheet_2.xlsx-STable17-Unnamed_2
Caption: Click here for additional data file

Genes (270): ADAM8 ADCY6 ADH6 AGER AIG1 AKAP8 AKR7A3 ALCAM ALOX5AP ALS2CL AMDHD2 AMOTL2 ANG ANKRD11 ANKS6 APOBEC3A ARB2A ARGLU1 ARHGEF10L ARMC5 ARRDC2 ARSG ASB7 ATG16L2 ATG4B ATMIN ATP5MC2 ATP6V1D AZIN1 BACE2 BHLHE40 BNIP3 BPNT1 BRD1 CAPN15 CAT CCDC93 CCN1 CCNDBP1 CCNL1 CCNL2 CD55 CELF6 CEP162 CES1 CFAP97 CHSY1 CKLF CLCF1 CLCN6 CLK1 CPEB2 CPT1B CSRNP1 CTSK CX3CL1 CXCL10 CXCL2 CYP20A1 DDX6 DLG5 DRAM2 DUSP1 DUSP5 E2F3 EDAR EIF2AK2 EIF2AK3 EIF4A2 ELL3 EMP1 ENGASE EPSTI1 ERICH1 ESRP2 FADS2 FAM8A1 FBXO41 FLCN FOS FOXK1 GABPA GADD45B GDF15 GGA1 GIGYF1 GLYCTK GOLGA3 GOLGA8A GOSR2 GPR17 GSTT2 HCFC2 HERC5 HERC6 HES1 HIRA IDE IER2 IER3 IFI35 IFI44L IFIT1 IFIT3 IFRD1 IGF2R INSM2 IRF2BP2 ISCA1 ISG15 ITGAE JDP2 JUN JUNB KHNYN KIF3B KLHL12 KLHL27 KNSTRN LANCL2 LATS2 LEPROTL1 LITAF LRRC1 LRRC57 LUC7L3 MAN2A1 MANSC1 MICALL2 MID2 MLLT6 MRPS10 MTAP MTMR6 MUCL1 MXD1 NAAA NBAS NECTIN4 NFKBIA NFKBIZ NFS1 NOTCH4 NR1D1 NUP93 NXF1 OAS3 OASL OR2A7 OSBPL6 PAEP PAIP2B PAPOLA PARS2 PASK PCGF3 PCP2 PCYT1A PDCD6IP PER1 PER2 PFDN5 PHIP PIK3CD PIM3 PIR PISD PLA2G4C PNPLA5 POGZ POM121 PPRC1 PRDM1 PRKACB PROM2 PTPN18 PTPRJ PUS1 RAB24 RBM3 RDH14 RELB RGP1 RNF114 RNF141 RNF213 RNF31 RNF6 RPL26 RPL26L1 RPS6KA1 RRAGC RSAD2 RTN3 SAFB2 SAMTOR SAP130 SEC14L3 SECTM1 SETD1B SFSWAP SFXN3 SIX4 SLC16A14 SLC23A1 SLC24A1 SLC25A28 SLC26A1 SLC35E3 SLC60A2 SMIM7 SOX1 SP100 SPPL3 SRF SSX2IP ST6GALNAC6 STX16 SUMF1 SUZ12 SZT2 TAF3 TCF7L2 TGFBRAP1 THAP5 TICAM1 TMEM127 TMEM14B TMEM42 TMPRSS9 TRA2B TRAF7 TRIM14 TRIM37 TRIQK TRMU TSPYL1 TXNRD3 UNC5B USP25 USP31 USP6NL UTP11 VEGFA VMP1 VPS41 WARS2 WDPCP WHAMM XAF1 XPNPEP3 XPO1 YME1L1 YRDC YTHDF1 ZBTB24 ZBTB47 ZC3H12A ZCCHC14 ZCCHC2 ZFP36 ZNF106 ZNF267 ZNF320 ZNF433 ZNF48 ZNF510 ZNF628 ZNF664 ZNF750
Column: DataSheet_2.xlsx-STable18-Unnamed_2
Caption: Click here for additional data file

Genes (44): ADAM8 AMOTL2 CPEB2 CSRNP1 CXCL10 DUSP5 EIF2AK2 EMP1 EPSTI1 FADS2 GADD45B HERC5 HERC6 HIRA IER3 IFI35 IFI44L IFIT1 IFIT3 ISG15 LATS2 MID2 MXD1 NR1D1 OAS3 OASL PLA2G4C RELB RNF114 RNF213 RNF31 RRAGC RSAD2 SECTM1 SETD1B SLC25A28 SP100 TICAM1 TRIM14 USP25 USP6NL XAF1 ZCCHC2 ZNF267
Column: fimmu-12-694355.nxml--Symbol
Caption: the three signatures ( Supplementary Table 18 ). These 44 genes are detailed in **Table 6**  Shared Positive icSARS Panel Genes from SARS-CoV2 Datasets Utilized for this StudyTRIM14SP100EPSTI1HERC6IFI44LRSAD2EIF2AK2OAS3XAF1RNF213IFI35SLC25A28ZCCHC2OASLIFIT1USP25IFIT3DUSP5CSRNP1RNF31SETD1BISG15USP6NLGADD45BRRAGCRNF114LATS2HERC5NR1D1PLA2G4CEMP1MID2AMOTL2CPEB2HIRACXCL10TICAM1ADAM8FADS2ZNF267SECTM1IER3MXD1RELB

Paper: PMC8342995
